Paper: PMC4992752
Source: Rummagene, which extracts columns of genes from supplementary tables. Genes are given as human symbols even where the study used another organism, and not in the table's order.

Column: OMCL2016-1730750.nxml--Protein
Caption: pivotal roles throughout the early development, modulating cell cycle, trophoblast motility, and embryo survival (**Table 1**)  Examples of S-nitrosylated and/or S-sulfhydrated proteinsMKP1ERK1CDK2CDK5CDC25MMP9PTP1BPTENActinMEK1ParkinGAPDH
Genes (9): PTPN1, MAP2K1, CDK2, PTEN, GAPDH, DUSP1, MMP9, MAPK3, CDK5
